Paper: PMC10541448
Source: Rummagene, which extracts columns of genes from supplementary tables. Genes are given as human symbols even where the study used another organism, and not in the table's order.

Column: 41598_2023_43495_MOESM2_ESM.xls-Supplementary_Table_1_The_189_D-Table_S1_The_189_DEGs_of_CAF
Caption: on CellMarker (http://xteam.xbio.top/CellMarker/index.jsp). The cell markers included B cells (CD79A, CD19, MS4A1), acinar cells (PRS**S1**)  Supplementary Table S1
Genes (187): MFGE8, MFAP5, CNN3, INHBA, C3, FBN1, CYBRD1, SFRP4, SPARCL1, CTHRC1, RCN3, MT2A, IGFBP5, CDH11, THBS2, MT1M, COXFA4L2, CCN2, THBS1, COL4A2, MATN3, COL5A1, ENG, CCN1, CAV1, FN1, VKORC1, FILIP1L, COL6A1, HTRA3, FGF7, SERPING1, COL14A1, OLFML2B, TPM2, CAVIN3, EMILIN1, FBXO32, FBLN2, PLAC9, FXYD1, NTM, FBLN1, LAMA4, IGFBP4, APOD, C11orf96, IGFBP3, COL4A1, COMP, ISLR, AKAP12, C1S, SERPINH1, TIMP3, MFAP4, GREM1, COL18A1, PRELP, GGT5, CERCAM, COL15A1, MRC2, POSTN, TAGLN, IGFBP6, SSPN, ITGA1, DKK3, PRRX1, F2R, DCN, FRZB, MMP11, ELN, HTRA1, LXN, ANTXR1, SERPINF1, IGFBP7, COL11A1, CALU, EID1, SDC2, TSHZ2, FKBP10, FSTL1, ASPN, CSRP1, NEXN, NOTCH3, MYL9, IGFBP2, MYLK, PTGDS, CXCL14, FERMT2, MAP1B, COL10A1, PDLIM3, CRYAB, COL6A3, EFEMP2, SULF1, FGFR1, AEBP1, COL6A2, RGS16, SFRP2, C7, EFEMP1, COL12A1, GNG11, COL1A2, MXRA8, OLFML3, LTBP2, ADAMTS1, LMCD1, CRISPLD2, SERPINE1, GOLIM4, CALD1, MFAP2, CYB5R3, PDGFRA, CAVIN1, MXRA5, SERPINE2, SYNPO2, BGN, NR4A1, LUM, CLEC11A, TCEAL4, C1R, COX7A1, LTBP4, ID3, CSRP2, CPE, CYGB, PCOLCE, ID4, GAS6, CCDC80, SELENOM, MSRB3, IL1R1, PHLDA1, PALLD, PLAU, TCF4, DPYSL3, CTSK, RARRES1, ITGBL1, SPARC, LOXL1, CYP1B1, COL5A2, MGP, DDR2, MMP14, CFH, ACTA2, LAMB1, PPP1R14A, RARRES2, MMP2, PDGFRB, NR2F2, FAP, LHFPL6, EDIL3, COL3A1, THY1, TGFB1I1, COL8A1, SOD3, PRSS23, LTBP1, GEM, SMOC2, PTMS, COL1A1, SRPX
